Paper: PMC6449923
Gene lists read by software from the paper's tables and supplementary files (Rummagene). Names were converted to human gene symbols, whatever the organism studied; row order is not kept.

Column: 12943_2019_998_MOESM9_ESM.xlsx-Test_Sample_Data-mRNA_ID; 12943_2019_998_MOESM9_ESM.xlsx-Control_Sample_Data-mRNA_ID; 12943_2019_998_MOESM9_ESM.xlsx-Results-mRNA_ID
Caption: than 2 fold change difference in expression between sh-control and sh-URRCC in the treated A4**9**  Table S6. Small mRNA array data. (XLSX 147 kb)
Genes (179): ABCG2 AGTR1 AHR AKT3 ANXA11 AR BCL2 BCL2L1 BCL2L2 BCL6 BDNF BIRC5 BNIP3 CAPRIN1 CARD10 CASP3 CASP9 CCL4 CCN2 CCND1 CCND2 CCND3 CCNE1 CCNE2 CCNG1 CD276 CD34 CD40LG CD44 CD46 CDC25A CDC27 CDC34 CDK2 CDK4 CDK6 CDKN1A CDKN1B CDKN1C CDKN2A COL1A1 COL1A2 CORO1A CTBP1 CTNNB1 CYP3A4 CYP7A1 DICER1 DKK1 DLL1 DMTF1 DNMT3B DUSP1 DUSP10 E2F1 E2F2 E2F3 EGFL7 EGFR EGR2 ERBB3 ESR1 ETS1 EZH2 FABP4 FAS FGF7 FOXA2 FOXO1 FZD3 GADD45A GATA6 GLI1 HDAC1 HES1 HMGA2 HOXA11 HOXA9 HOXB5 HOXB7 HOXB8 HOXC8 HOXD10 HRAS ICAM1 IFI27 IGF1 IGF1R IGF2 IGF2BP1 IKBKE IL1B IL24 IL6 IL6R ITGB1 ITGB3 ITGB8 JAG1 JMY JUN KIT KLF4 KRAS LAMC2 LPL LRP1 MACC1 MAGEA3 MAP2K1 MAPK1 MAPK11 MAPK14 MAPK3 MAPK7 MAPK8 MCL1 MDM4 MET MMP1 MMP10 MMP13 MMP16 MMP2 MMP9 MTA1 MTPN MTSS1 MYC NANOG NOTCH1 NOTCH2 P2RX7 PAK1 PARP8 PDCD4 PHB1 PIK3R1 POU5F1 PPARG PPP1CA PSMD9 PTEN PTGS2 PTK2 PTPN11 RAB22A RAB5A RASA1 RECK RHOA RTL1 SERPINE1 SGPL1 SIRT1 SLC25A16 SMO SNAI2 SOCS3 SOX2 SOX4 SP1 SPARC TGFB1 TGFB2 TGFBR2 THBS1 TIMP3 TLR4 TNC TPPP3 TRAF6 VCAM1 VEGFA WNT1 XBP1 ZEB1 ZEB2 ZIC3
